Paper: PMC7528705
Gene lists read by software from the paper's tables and supplementary files (Rummagene). Names were converted to human gene symbols, whatever the organism studied; row order is not kept.

Column: supp_gad.339895.120_Supplemental_Table1.xlsx-Figure_1D_Clusters-1110_genes_Fold_Change_1_5_FDR_0_05_in_both_Met_and_Ink_-_Ins_same_direction
Caption: Supplemental Material
Genes (65): GFRA1, SLC25A34, SLC25A29, RNASEL, TMEM169, SORT1, CXCL5, ZCCHC24, TIPE1, IL22RA1, CERKL, EBPL, TNFSF10, FMO5, SLC17A1, SMPD3, TMIE, SLC46A3, E2F2, ARHGEF19, SOCS3, ALDH8A1, IKBIP, AGAP2, PAQR9, FAM13A, RTN4RL1, SERTAD3, KLHDC7A, INHBC, PDE4A, POMT2, WDR6, ATOH8, PRELP, SLC10A5, SPON2, SUSD6, TLR5, FAM43A, FAM53B, HS3ST3B1, NMRK1, DCK, MPP7, SLC25A23, STEAP4, CCDC28B, PATZ1, HYKK, CASTOR2, ACAD11, TMEM25, MROH2A, PLEKHA7, LRP1, PTPRD, SEC16B, MMD, ABCG8, HJV, IBTK, SMTNL2, PROSER2, BAHCC1

Column: supp_gad.339895.120_Supplemental_Table1.xlsx-Figure_1D_Clusters-Unnamed_2
Caption: Supplemental Material
Genes (74): MAB21L3, AK4, PPP1R3C, PML, SLC35D1, PDXK, SCML4, SLC25A12, SRD5A1, ZNF750, CHRM4, APOLD1, CHST13, FFAR4, ACAT2, TUBA4A, MX1, ANKS4B, DUSP28, ARHGAP29, DEPTOR, FGF1, KYAT3, PDK3, PRKAR2A, IL1R1, DNAJC12, SIAH2, ANKRD37, HERPUD1, SLC1A4, P4HA1, BAAT, SEC24D, GBE1, ZBTB18, SLC19A2, ACACA, ERO1A, INKA2, LGALS4, PDK1, GPAM, B4GALT1, NR0B2, SLC16A12, ELOVL6, HYCC1, BAG2, GZMM, SESN2, KCTD7, TSC22D3, CDK5R1, SEMA4G, SERPINE1, RBMXL1, PIK3R3, GIMD1, TIGD3, PLOD2, SPRY4, TM2D2, HSPA1B, HSPA2, PLLP, PPP1R3B, HLF, DEXI, EGLN3, KCNE4, MMP19, MGLL, GPR155

Column: supp_gad.339895.120_Supplemental_Table1.xlsx-Figure_1D_Clusters-Unnamed_4
Caption: Supplemental Material
Genes (155): ADGRA3, CELSR2, CYP2U1, AOC3, HDHD3, REEP2, RHBDL1, EIF2AK2, RAP2A, NUTF2, SAP25, UVSSA, IRGM, NPFF, LPAR6, PPP1R15B, NOXRED1, WASF1, GYS1, NAPEPLD, TRIM2, USP49, AGER, DNAJA1, SULF2, CHORDC1, STXBP4, OLFML3, HSD17B4, CCDC137, OAZ2, EFNB1, VGLL4, DHCR24, TMC4, HTT, HEXIM1, MID1IP1, CCNB2, MIS12, PKHD1, FBXL22, LRFN3, SSBP1, TANC2, PAFAH1B2, TMEM50B, HACD3, OSTC, TWF1, SKP2, ZFC3H1, ETNK1, EXOG, TAGLN3, PIGT, ANKRD9, USO1, FAM89A, GLO1, CMPK2, CLIP4, MLEC, SLC17A3, G3BP2, PCOLCE2, OMP, SLC33A1, SLC40A1, C1QTNF9, ATP11C, SKA2, RBM4, ACLY, PSME4, FAABTP, DND1, BACE1, CLCN3, CCDC141, MYO1B, CHD2, RBBP6, VHL, FASN, MCM10, SLC25A42, MSS51, CNST, SYNPO, EGLN1, TXNDC11, IFIT1, THAP2, SLC25A45, NEDD9, ATP1B1, AMPD1, TLR3, CRLS1, POLR2D, ENTREP3, RPL10, ADCY9, GNRH1, DNAJC3, RASL12, HBS1L, CPOX, CD302, SLC31A1, METTL6, AGL, NARF, AOC2, MTFR2, LAT2, PPP1R10, PROS1, FNTA, E2F6, HAS3, UBAP1L, PDE6C, MSANTD1, NRBF2, INTS2, TDG, TRAM1, MAT2A, RNF145, FOXQ1, CELSR1, CARMIL2, GLYCTK, CTRL, AMD1, TRIM6, MMAB, FAP, XPOT, ABCE1, CUZD1, BRICD5, MCMDC2, CLP1, SLC23A3, AMIGO3, PHF10, GPT2, SEL1L, POFUT4, RANBP6, BAALC, PSMD6

Column: supp_gad.339895.120_Supplemental_Table1.xlsx-Figure_1D_Clusters-Unnamed_6
Caption: Supplemental Material
Genes (96): SARM1, FRMD7, MMP24, GDF9, INHBE, SPEF1, GJB3, PPID, MEOX1, BMP8B, ARHGEF9, PHGDH, TAF15, SLC24A3, NAAA, VLDLR, AK7, TRIM46, ASPM, CEBPG, BMAL1, CNIH1, GLCE, SUV39H2, ARID3A, SOCS2, GJC3, ARHGEF2, FAM171B, TBC1D31, NCOA5, CUL2, ITGA10, MTHFR, RIN1, GRB10, TNFAIP6, C1QTNF1, FIBIN, NFIL3, OXNAD1, ASNS, KBTBD8, FLRT1, TRIB3, SOAT2, TSPYL4, KCNJ14, IARS1, KLHL33, NR4A2, SHC4, SLC7A3, GNG4, ALDH18A1, ARL14EP, WNT5A, EFCAB5, AGAP1, TNS1, HHIPL1, FADS3, ALDH1L2, SACK1E, LHFPL2, ADM2, GTPBP2, PRR18, CHAC1, ACOT2, TG, CYB5R1, LAMC2, NUP210L, DHRS9, FUT1, AQP9, PDSS1, CNNM4, RCAN1, TBPL1, SLC7A5, STYX, MIMS2, CATSPERD, CTH, TFRC, EXTL1, SLC4A11, MBNL2, PWWP3B, TRIM67, TMEM236, ARHGEF10, COL7A1, RNF183

Column: supp_gad.339895.120_Supplemental_Table1.xlsx-Figure_1D_Clusters-Unnamed_8
Caption: Supplemental Material
Genes (162): GRK3, SUN2, CYP46A1, OSBPL10, DCP1B, FLVCR2, ZSCAN26, RPL22L1, B4GALT7, ZBTB49, ARMCX3, MGA, EMP1, TAF1C, ICAM1, TMEM231, FZD8, STMN1, DHFR, PRR5, QTRT1, CEP57L1, NRG4, RGS7, ZHX2, TGFB1, IL12RB1, STXBP1, CEP290, TM4SF1, HAL, BLNK, ELAC1, PLXND1, GPNMB, KTN1, DNMT3B, DENND3, SCHIP1, MAPK7, ABR, SPATA7, SLC27A1, DYRK1B, ARV1, PDGFB, SLC38A7, PIP4P1, TFAP4, HDX, ARFGAP3, EEA1, UBE2T, SH3BP4, AFAP1, STK36, TCEAL1, FGFBP3, UTP14A, NR1D2, POMC, HCN3, TRIM24, NUDT17, SLC30A3, DACT2, TCHP, RAD18, MLXIPL, KLHL24, KLHL8, TFCP2L1, FNIP1, FUCA2, PMS1, PLK4, ATG14, DGKH, CHTF18, SLF1, VAT1, CCDC181, KLF11, MTMR7, MNMIP1, CRCT1, ZBTB37, NBL1, TRAF1, HCAR2, RENBP, LIG1, TTC12, FRS3, GPSM1, IL17RD, CGN, DNASE2, CHAF1B, RALGDS, AMPD3, TCEAL9, RELB, NEMP2, ALOXE3, ENPP5, MICU3, SP140, CDK1, NAV2, HMGA2, DUSP7, STRADA, GINS2, PRSS8, TPRA1, GPR153, BCAS3, MCOLN1, SEMA3B, HNRNPA1, ADAMTSL5, RGS20, ALMS1, CLN6, SLC7A2, SERINC5, DIS3L, VCAM1, AMDHD2, ARHGEF16, RANBP9, RRAGD, HK1, LPIN2, MOSPD1, ARG2, SLC26A11, PLIN3, BRD8, GGA2, MNT, TBC1D9, SLC12A9, MIS18BP1, MADCAM1, BLM, TRIM13, ZSCAN2, CREBRF, USP30, WDR62, ZCCHC4, RMP64, FBXO32, DOK1, CEP126, CTTNBP2NL, IL4I1, MAP1S, FGFR2, MAPK3

Column: supp_gad.339895.120_Supplemental_Table1.xlsx-Figure_1D_Clusters-Unnamed_10
Caption: Supplemental Material
Genes (66): STYXL1, CEP128, ZMYND12, CHST12, NDRG1, SLC68A1, PRR13, EPDR1, CLEC2D, IER5L, PREX1, EXPH5, HNF4A, LRRC14B, ENTPD2, CPNE2, CYP1A1, TUBE1, MOGAT2, RNF125, DBP, DUOX2, C5AR2, COQ8A, EVA1C, CELSR3, SELENOH, C5AR1, SRGAP1, B3GALNT1, NDUFAF3, RGS16, TMEM53, SLC2A8, METTL15, BIN2, CIMAP1B, GPX7, KLHL36, TRAIP, GNAI1, CENPI, LRRC8C, IL36G, DHRS3, PLIN5, RASGRP1, NTN1, CBLC, NGEF, ABCC6, PRSS36, PDK2, DMAP1, SNX29, DYNC2I2, FKBPL, SLC10A6, CLIP3, MINDY4, MKNK2, TNFSF12, ARHGAP24, FBXO17, ARNT2, CCDC85B

Column: supp_gad.339895.120_Supplemental_Table1.xlsx-Figure_1D_Clusters-Unnamed_12
Caption: Supplemental Material
Genes (62): CDCP1, IL10RA, SLC8A1, SASH3, EVL, UCHL1, RASSF2, RNF186, STARD8, S1PR3, SELPLG, TNFAIP8, MAP3K12, ADRA1A, RAB3IL1, SYK, CD300E, RSPH4A, TRPV2, ALDOA, WAS, RAMP2, NCKAP1L, SFRP4, CD300LB, TMEM108, GREM2, TENT5C, MCRS1, EFCC1, ACVRL1, AIF1, IGFALS, NCF2, MFNG, CD300LD, RNASE1, DENND2A, LRRC25, NYX, ROBO3, TNFSF18, PLEKHO1, CSF1R, CD72, PLEKHG1, ACSS3, PRTN3, RNF157, MIPOL1, PNKD, SLC10A4, SH3KBP1, CKB, GPR137B, RPL38, CALHM6, ARHGAP9, TMEM86A, SERPINA9, SPRY2, PIK3CD

Column: supp_gad.339895.120_Supplemental_Table1.xlsx-Figure_1D_Clusters-Unnamed_14
Caption: Supplemental Material
Genes (95): KRT17, WNT4, RGS3, VPS18, SEMA4D, GEM, SIK1, HSD17B2, PDK4, CARD14, ARL4C, PPIF, ENDOD1, RND1, PCOLCE, SEMA7A, MAPK4, HMGB2, ST6GALNAC3, PIM1, BDKRB2, FNIP2, PPARGC1B, PLK2, ADRB2, TMEM37, CSF3, MREG, CEMIP, CSF2, ADAP1, ASTN2, ANKRD33B, CYFIP2, SACK1F, AMZ1, BEND4, CD68, TRIM15, KRT16, FABP5, GADD45B, IMPACT, BHLHE41, AFG2A, GLA, RAB11FIP4, BARD1, DUSP4, CHST2, OSGIN1, TPSAB1, HAS1, LCP1, PLAU, AXIN2, GRPEL2, FAM110B, RASD2, MYC, KRT18, SRFBP1, UGCG, PCDH9, SINHCAF, TRIM63, KRT23, CHST11, ST6GALNAC4, PPARGC1A, ID3, CCL2, PADI4, VPS37B, DPP7, CCL7, FLCN, PDCD2L, RETREG1, UBALD1, SLC12A5, RIPPLY1, ANKRD1, RAB30, WEE1, RAB20, CLDN4, EEIG1, NR4A1, VRK2, SRRM1, OXCT1, DLL1, PGF, DUOXA2

Column: supp_gad.339895.120_Supplemental_Table1.xlsx-Figure_1D_Clusters-Unnamed_16
Caption: Supplemental Material
Genes (145): DTNBP1, SNX8, IRAK1BP1, LRIG3, ZBTB10, CNRIP1, FIGNL2, NEDD4L, CRIP1, IRS2, UNG, FOXO3, CLN3, ETNPPL, UAP1L1, COL5A2, NFX1, PCGF1, MED15, SNX30, TSPAN7, KIF18A, GNPDA1, TNFRSF21, ROBO2, YJU2B, CDT1, ATP6V1B2, ILF3, STX3, KLHL26, KLF16, BEX2, CRB3, OSER1, PTRH1, AFG2B, FGFR1, TMOD1, ENO2, PHLDB3, EIF4A2, PPP1R3G, LGALS3, MCPH1, TMEM11, UNK, HKDC1, NLE1, CTNS, GPR75, FAAP100, INTS12, TNIP1, CSDC2, CHMP4C, PLEKHF1, NAF1, CRP, ABCB9, RPS12, LIN54, RAE1, BRI3, LAD1, CLCN7, LYSET, ZBTB17, GAB2, ARHGAP22, NEU1, TSLIG3C, CXCL16, PWWP2B, KIT, ERF, DHX34, STX11, ANGPT2, HAND2, RAB8B, SQSTM1, SWAP70, NAGA, IGSF8, ZFAND2A, CREB3L3, DVL2, GSN, PDCD2, GAA, NHLRC3, ZFP28, BOK, GUCD1, MRAS, DCAF15, ZXDC, CTSA, FCHSD1, BMP4, VPS11, ADAMTS12, HUS1, PAQR8, PRXL2B, E4F1, CAMK2D, RPL12, GPANK1, CYTH2, THAP4, BMP2, N4BP3, COMTD1, AZIN2, MBP, ATG16L2, CCDC9, COA4, DNMT3A, PARD6G, IFRD1, RNF144B, ATP13A4, NIBAN2, PLEKHM2, CRTC2, MCC, PRMT6, LAMA4, HAUS5, CCDC174, CAMTA1, APEX1, SNX16, KAT5, ADORA2B, SBSN, CRLF2, CAPG, SIRT1, IFI30, IRX3, COBLL1

Column: supp_gad.339895.120_Supplemental_Table1.xlsx-Figure_4C-Unnamed_16
Caption: Supplemental Material
Genes (16): RPL38, RPL35A, RPL13, RPS14, RPS10, RPL11, RPL37A, RPS20, RPL37, EEF1D, RPS24, RPLP1, RPS19, RPL32, RPL34, RPS16
